Paper: PMC3351422
Gene lists read by software from the paper's tables and supplementary files (Rummagene). Names were converted to human gene symbols, whatever the organism studied; row order is not kept.

Column: pone.0037139.s001.docx-0-Gene_Name_Accession_Number_Description
Caption: of Microarrays (SAM) Comparing Ileal CD and Non-CD (UC and control non-IBD) Phenotypes (see **Table S1**)  Differentially expressed gene probes selected by SAM. A. Upregulated probes in 47 ileal CD compared to 52 non-CD (UC and control non-IBD) samples (number of probes = 269). B. Downregulated probes in 47 ileal CD compared to 52 non-CD samples (total number of probes = 195).(DOCX)  Click here for additional data file
Genes (149): AADAC, ABCA4, ABCG5, ACOT7, ACY3, ADAMTS1, ALDH1A3, AP2M1, APOA4, APP, ASPN, ATF3, ATP6V1B2, BAX, BCO1, BST2, C2, CCK, CCL11, CCL25, CCL8, CCN1, CCN2, CCND1, CD36, CDKN1C, CFD, CFI, CFL1, COL18A1, COL3A1, COL5A1, COL6A2, CPS1, CPVL, CREB3L3, CRTAP, CTAGE1, CTNND1, CTSO, CTSZ, CXCL1, CXCL6, CYP26B1, CYP2C19, CYP2C9, DEFA6, DES, DMBT1, DPYD, DUSP1, EDIL3, EDNRB, EGR1, EMILIN1, FCGR3A, FHL1, FKBP10, FOS, FOSB, GBP1, GLUD2, H1-0, HAPLN1, HCAR3, HFE, HLA-A, HLA-C, HLA-DPA1, HLA-DQA1, HLA-DRB3, HLA-DRB4, HLA-E, HMOX1, HNF4G, HNRNPH1, HTRA3, IDO1, IGFBP5, IGLL1, ITLN2, JAML, JCHAIN, KDELR2, KRT20, LAPTM4B, LCN2, LCT, LPCAT3, LYZ, MAN1A1, MDK, MLN, MME, MTTP, NCOA4, NOS2, NPC1L1, NPNT, NPTN, NR0B2, OAT, OLFM4, PCDH18, PIGR, PIK3C2G, PLA2G2A, PPP1R14A, PRSS2, PSMB9, PXDN, RAB17, RAB8A, RBP2, REG3A, REG3G, REG4, RGN, RHOA, RNF128, RNF186, RNPEP, SCP2, SDHC, SFRP1, SLC2A12, SNX17, SORD, SOSTDC1, SPON2, STAT1, SULT1E1, SULT2A1, TCF21, TM4SF20, TMED2, TMEM135, TMPRSS15, TPSB2, TRIL, TSC22D1, UGT1A6, UNC5CL, UNC93A, VNN1, WNT11, XBP1, XDH, YAP1

Column: pone.0037139.s001.docx-1-Gene_Name_Accession_Number_Description
Genes (106): ABI3BP, AHNAK, AICDA, AIM2, AKAP11, AKAP13, ALPK2, ARHGAP24, BACH2, BANK1, BCOR, BEST2, BFSP2, BHLHE41, BLK, C3, CA12, CAMP, CBFB, CCL17, CCL19, CCL21, CCL23, CCR7, CD19, CD52, CD79B, CHI3L2, CMTM7, CNR1, CNR2, CPM, CR2, CXCL13, CXCR4, CXCR5, EXOSC6, FCRL1, FCRL2, FCRL3, FCRL4, FCRL5, FCRLA, FDCSP, FNTA, FOXD1, FOXP1, FRYL, GON4L, GP1BA, GZMK, HBB, HBD, HOXA5, HOXA7, HOXA9, HOXB5, IKZF1, IL1R2, IRAG2, KHDRBS2, KLF12, KPNB1, LEF1, LTF, MMP9, MS4A1, NXPE4, P2RX5, PACSIN1, PDE7A, PDE9A, PIGZ, POU2AF1, PPM1K, PRKCB, PXK, RASGEF1A, RFC1, RGS13, RIC3, RIPOR2, RPL23, RPL39, SETBP1, SHPRH, SLC16A9, SMG1, SOX8, SP140, SPIB, SRGAP1, STAP1, TCL1A, TIMD4, TNFSF11, TRAF5, TRIB3, TRPM7, TYW1, USP15, VPREB3, WDFY4, ZBTB32, ZG16, ZNF573
